Paper: PMC8240988
Source: Rummagene, which extracts columns of genes from supplementary tables. Genes are given as human symbols even where the study used another organism, and not in the table's order.

Column: IDRD_24_1399304.nxml--Unnamed_0
Caption: PO, aminoclay and denoted as formulations F1-F7, respectively. The formulation details are summarized in **Table 1**  Composition of pelubiprofen loaded-solid dispersionsFormulationF1F2F3F4F5F6F7
Genes (5): ATP5PF, F2, F3, F5, F7
